Paper: PMC12104933
Gene lists read by software from the paper's tables and supplementary files (Rummagene). Names were converted to human gene symbols, whatever the organism studied; row order is not kept.

Column: bmjopen-15-5-s001.pdf-0-S37
Genes (17): RPS13 RPS15 RPS25 HTR1E RPS21 RPS18 RPS16 RPS28 RPS27 RPS26 RPS24 RPS19 RPS29 FAU RPS17 RPS20 RPS23
